Paper: PMC12561314
Gene lists read by software from the paper's tables and supplementary files (Rummagene). Names were converted to human gene symbols, whatever the organism studied; row order is not kept.

Column: animals-15-03043.nxml-Table_1-Gene
Genes (8): EIF4H HSD11B1 KDM4A PTGES PTK2 PGR HSD11B2 SLCO2A1
